Gene lists read by software from the paper's tables and supplementary files (Rummagene). Names were converted to human gene symbols, whatever the organism studied; row order is not kept.

Genes (6): C2 C3 C4A C5 C6 C7
Column: 122_2025_5111_MOESM5_ESM.xlsx-PCs_of_GDP511_SNP13072_2-Unnamed_11

Paper: PMC12717212
